Source: Rummagene, which extracts columns of genes from supplementary tables. Genes are given as human symbols even where the study used another organism, and not in the table's order.

Genes (10): CD37 CD8A HAVCR2 CD4 CD2 CD5 EGFR LAG3 CCR7 PTPRC
Column: 41375_2025_2697_MOESM1_ESM.pdf-2-Target

Genes (370): RPL36AL FYTTD1 TPH2 ADAMTS6 PTPN18 CDC20 SSH2 PRKACB PPP4R1 FGF12 GNL2 IL16 CEP290 DYNLL1 SNRPC EWSR1 LGALS1 TPRG1 PTPRK GABRR3 RNF167 DNAH8 PTPRD SMCO4 TAOK1 LIMS1 RPSA CAPZA1 NRAS RPL13A CEP152 SYNRG UTS2B RPL8 CXXC4 MOB1A YIF1A ARHGDIB IDH3B MT-ND1 VPS51 VPS29 ITGB1 CYB5A GABRB2 ADGRV1 EIF4A2 DMD RGS1 ERICH1 ECRG4 CDV3 RYR2 GAPDH C6orf62 RSL1D1 RPS5 TSPYL1 EVI2B DGUOK AKAP6 DNAH7 MUC19 DYNC2H1 RAN RPS27A ICE1 LRRK2 PTGES3 ETNK1 ANP32E CCDC149 PIK3C2G CD99 RORB PYM1 TXN HPGDS PDGFRA SUPT16H BLMH H4C3 ATAD3B LMNA PSMD2 ANKFN1 LPP TAF8 TNFAIP8 MAP3K13 SLC25A5 SEMA3A SGIP1 S100A4 LRRN3 BCAT1 CD163 SLMAP PSMB3 CANX SRSF6 NTNG1 HSPD1 PIK3C3 LDHA SLC25A6 OSBPL10 NMB SMAGP CAPRIN1 KAT6B SLC35B4 RPL37A UBE2V2 SNX6 ATP5PF FREM1 MLLT10 ITGA1 SOD1 ARHGAP10 CAP1 DDX39A STK17B SACM1L ARHGAP29 RGL4 PPM1H PHF20L1 MYO9A RPL7A ADAMTS9 LSM7 GOLGA4 NSD1 CDH8 ANK3 ECPAS DPP8 CHRM3 RIOK1 C9orf72 CUL9 NBPF1 EML2 PAFAH1B2 RALGAPB RPL19 SLIRP CCNK PSMB2 S100A10 RPS18 COQ9 ITM2A PBK SLC3A2 PTPRG UBTF LAMA4 ZNF595 PRMT2 MT-ND3 YWHAH RPLP1 CDK11B MUC3A ILF2 GNLY RPL36 PSEN1 HNRNPU ASB8 NDUFS5 ZNRF1 RILPL2 CCT4 NAV3 GSTP1 ARPC1B ZBTB1 CAPG ACAT1 TFDP1 TSPO MT-CO2 NACA PLEC PPARGC1A TMEM204 ARPC3 RPL13 APOB RPL18 LRP1B NOLC1 PCLO RARS1 VCAN CDC40 ZFAND1 PDE5A MUC17 SPINK2 CD84 TTN RPS3 SNU13 MYL6 CFDP1 LCP1 SF3B3 RABGGTB GPALPP1 TCP1 LBR FZD6 MRPL14 UBE2D3 RPS16 DDX60L IMPG2 CORIN TAGLN2 ANK2 ZNF449 CCT6A IARS1 PRPS2 CCT8 RAP1GDS1 RPL35A SFXN2 PSMB1 MT-ND4 KCNMA1 PPIA SHISA2 TSN CCDC158 REV3L NCOA4 HNRNPH1 DGKI MTDH ANKRD10 GALNT1 TRAF3IP3 IKZF2 TOB1 FKBP1A OPTN EFCAB5 SMAD2 AP3S2 CORO1A SLC25A3 FGD3 RBL1 YWHAQ PES1 ANKH VDAC1 RBMS3 OAZ1 SLIT2 TUBGCP4 CYP2C9 RBM7 STARD3NL GOSR1 KPNA2 PRKAR1B CHP1 NSMCE1 CLIC1 S100A11 C9orf78 MPZL1 CLTC ALPK1 PSMB4 NINJ2 PKHD1 HSPA4 ENO1 TMBIM4 RPAP1 CCDC150 HSP90AB1 PTTG1 ACTB NOP10 PPP1CB MT-CYB AP3S1 XRCC6 PHF10 GMFG ATP6V0E1 SEMA5A PRR14L KITLG ZNF585A DNASE1 TMSB4X EIF2AK1 OSBPL8 ZNF660 SERF2 RPN2 RPL32 MPDZ COTL1 CREG2 EIF2S3 YWHAZ VIM JAK1 BAZ2B RPS13 STAT1 HERPUD1 BLTP1 GSTO1 HLA-DRB1 TPT1 ARHGAP45 NCBP2 WDFY3 MDH2 RPL5 SPAM1 QRFPR PTPRZ1 SELL HDLBP HINT1 SET ZNF583 ATP5MC3 BTF3 BAG1 S100A6 VPS13A MAT2B UNC5C RPLP2 CCNB1 CD3D SHPRH TFRC RAB21 DPYD MUC16 HS3ST3B1 RPS7 RPLP0 MDH1 PTAR1 PPT1 PSMD8 RRM2 MRPL51 CD28 MRPS18C MT-ND5 KLF12 CEBPG SH3BGRL3
Column: 41375_2025_2697_MOESM2_ESM.xlsx-Supplementary_Table_2-Supplementary_Table_2_A_list_of_the_top_100_marker_genes_for_each_of_the_four_treatment-_annotated_tumor_cell_groups

Paper: PMC12463675
